Paper: PMC9564232
Gene lists read by software from the paper's tables and supplementary files (Rummagene). Names were converted to human gene symbols, whatever the organism studied; row order is not kept.

Column: cancers-14-04733.nxml--Ion_Channel_or_Transporter
Caption: of certain human cancers have been studied as potential diagnostic and therapeutic targets [28]. **Table 1**  Expression of ICTs in endometrial cancerPotassium ChannelsKv11.1 alpha subunit (hERG)IKCa1KCa3.1BKCaK2PCalcium channelsCav1.3CACNA2D3TRPM4TRPTRPV4Chloride channelsCFTRSodium channelsNav1.7PorinsAQP1AQP2AQP5AQP3VDAC
Genes (12): TYRP1 CFTR CACNA2D3 TRPV4 AQP2 KCNN4 AQP1 TRPM4 AQP5 KRT76 AQP3 CACNA1D
